Paper: PMC10333088 (part 1 of 2)
Source: Rummagene, which extracts columns of genes from supplementary tables. Genes are given as human symbols even where the study used another organism, and not in the table's order.

Column: aging-15-204823-s002.docx-0-id
Caption: (fold change) | >0.5 and P < 0.05 considered significant. In total, 1203 down-regulated (**Supplementary Table 1**)
Genes (1000): SCN2A AKAP5 DUSP26 KCNK12 CHADL SPTBN2 GOLGA7B MEPE PRKCG GFRA1 GABBR2 BRSK2 CBLN4 KALRN SLC25A27 FUT9 PTPRN2 INSYN1 NSG2 ALDOC KHDRBS2 SULT4A1 ELAVL4 BSPRY CNTFR UNC5A GALNT16 PCDHGC3 CELF5 GLRB TCEAL2 CNRIP1 PPP1R1A NCAM2 RGS5 TMEM132D IL1RAPL1 TNR DOK6 SLC8A3 RND1 LINGO1 HKDC1 MYH7 BMPER PRRT1 CPNE4 NECTIN1 KCNH1 FXYD7 CKMT1A ITPKA SYP DISP2 AQP6 RGR PVALB MYOZ1 PEG10 DOC2B GJB6 NPY NTNG2 SLC6A1 RAP1GAP2 ATRX SLC14A2 PCDHGC4 FEZF2 ZMAT4 KCNF1 NAP1L2 PNMA3 MICU3 C2orf80 CACNB1 PCDH1 KIF5A CAMK4 WNT7B JPH4 DNM3 AMZ1 JAKMIP3 ME1 PCSK2 GRIN3A MEGF11 TMEM97 ELOVL4 CAMK2A PELI3 KIAA0513 PRR36 PLPPR3 STMN4 ARFGEF3 MT-CO1 RAB15 CREG2 MYT1L CACNG4 PGAP4 MAL2 ADARB2 CORO6 HDAC4 KCNB2 GREM2 RASD2 SYCE1 FBXL16 SLC6A17 RIMS1 CACNB4 F5 LRRTM1 SNAP91 SVOP AKAIN1 SLC35F1 P2RX6 HR GALNT18 CD8B2 KIAA1755 DGKK KCNJ11 KIF1A CHRDL1 SEZ6L NEFH CDH22 PRKAR2B GUCY1B1 SPTB WASF1 SUSD4 CLVS1 ELFN2 GABRB3 FHDC1 ISLR2 GALNT17 FGF13 CLGN GRIN1 SNORC STXBP1 CALY FERMT1 DNAJC6 SNCG TMEM130 CHRNA2 KCNIP2 KCNN1 PCSK1 CRLF1 UNC80 KCNC2 USP54 GABRD LHX5 CYFIP2 HMGCLL1 SHD DYNC1I1 MPP7 SOWAHB STAR CDKL5 MPPED1 GABRA5 PCLO CHRNA4 NEUROD2 MYO16 SLITRK1 TDRD9 DLG4 RHBDL3 DGKG SERTM1 SYBU NDRG4 ZFR2 SLC32A1 GRIP2 SCD REEP1 USH1C CARTPT SMIM10L2A CDH18 CTXN3 CACNA1B CACNG2 RAPGEF4 BRINP2 MDGA2 PNMA5 NGB CHRM4 KCNMA1 CASQ1 ATP8A2 SMOC1 CRYM TMEM35A SYT4 ADGRB3 STUM WASF3 STXBP5 OLFM3 MAGEE1 RAB3C KIF3C FRRS1L IQSEC2 PDYN ST8SIA3 GABRA4 CPE NALCN SLC9A2 STEAP2 VEPH1 MMD2 EIF4E1B PLPPR1 STYK1 TNNT1 OPALIN ADRA1A KCNA1 B4GALT6 LHX6 SNAP25 DIRAS2 CMBL LYNX1 AK5 SLITRK4 CELSR3 ABLIM2 SCN8A GPR22 KLHL32 KCTD16 JAKMIP1 SEMA4A ATP1A3 CAVIN2 SYN1 ZNF727 UNC79 AFF3 MCHR2 PHACTR1 CADM2 HRH3 MFSD6 MSMO1 INPP5F SRRM3 DSCAML1 LCN9 NT5C1A CKMT1B NALF1 OPCML SCG2 CACNG3 LRFN2 CDH9 HTR1E SYT9 RHBDL1 NOG CELF4 NRGN PCBP3 STXBP5L SLC17A8 DLGAP1 SV2A EHD3 TCEAL6 GRIA1 GPR155 CABP1 LHFPL3 MTARC1 RTN4R NALF2 CPLX2 MAPK8IP2 KCNS1 RAB11FIP4 TRHDE CCDC85A AFF2 GPR61 TPD52L1 SLIT1 NEUROD1 FXYD6 KCNAB2 HIPK4 DACH2 ETNPPL SOHLH1 PYDC1 SEPTIN3 BSN NRIP3 EXTL1 HPSE2 ANK1 SYT1 SPOCK1 CACNA1A CACNA1E GPR45 CA10 YPEL4 KCNJ12 RGS4 KCNIP3 VSNL1 SHISAL1 PRLHR EDA2R LGI3 PNMA6F SLC16A7 GLT1D1 RBP4 DGCR6 LRIT2 SORCS3 KIF5C RALYL KLK7 WSCD2 RPH3A PPFIA2 ATP2B2 DIO2 CSMD1 GRIN2A ASIC1 PCDHAC2 KIAA1549L EGR4 ANKRD29 PDE4A SPRN CACNA2D3 VGF CACNG8 ARRB1 NAP1L3 GFOD1 TMEM121B MAGEL2 THSD4 CHN1 INSM2 TMEM100 UNC13C SH2D5 FADS6 ARHGAP44 TUNAR TESPA1 CMTM5 GLP1R CPNE7 NCAN PSD2 MAP7D2 GABRB1 RTN4RL2 HECW1 TGFA CAMKV DLGAP3 ST8SIA2 WNT10B SCAMP5 KRT222 SLC1A2 CALB2 HCN4 PITPNM3 SYNGR1 PID1 KIF26A ACAN HS3ST2 OR2L13 SRCIN1 CLEC2L CPAMD8 PACSIN1 CALN1 INSYN2A GOT1 SHC3 SLC38A1 SLC25A48 TRIM17 CDH10 SOWAHA CNTNAP2 TLX1 SCRT2 KCNS2 RXFP1 TUB ADRA1B PDE1A KCNB1 SCARA5 CNNM1 CNTNAP5 TACR1 BASP1 UBE2QL1 SUSD5 TLCD3B VXN CACNA2D1 PWWP3B RBFOX3 VAT1L THY1 ACSBG1 NEFM ADGRV1 AP3B2 PPM1L PCP4L1 RAI2 NXPH1 HPCA VWC2L BARHL1 RGS7 PNPLA3 FAM222A KCNC1 GALNT13 SCN3A SGSM1 EPB41L3 CD300LG HSPA12A ANO3 SMIM32 SYN3 SAPCD2 GNG3 KCNK3 KIF3A RTP5 PRKCE SEPTIN5 GRIA2 PTER ASPHD1 XKR7 NYAP2 RASAL1 PTPN5 SLC24A3 GJD2 MADD VSTM2A SHISA9 BMP2 SNCA GRIN2B HCN1 RGMB NEURL1 FBLL1 CREB3L1 SFRP2 FAIM2 KCTD4 SLC9A7 C2CD4C EPHA10 CGREF1 ADCY5 GAD2 HSD11B1 DRP2 SMPD3 HTR2A HTR5A EEF1A2 RAB9B CSMD3 CPNE9 RASGRF2 ZBTB16 PDZD8 MCF2L2 USP27X PDE2A PPP1R16B STX1A LASP1NB LRRTM3 ST6GALNAC5 SLC1A6 LPO PANK1 CHL1 CBLN1 BLACAT1 RAB3IP SLC22A6 CHRNB2 SST GDAP1 TRPC3 REPS2 TMOD2 ARHGDIG DGKB TMEM196 PCDH7 KCNAB1 G6PC2 CPNE5 HS6ST2 HS6ST3 ZNF365 CNTN4 ASTN1 GPR179 GABRA1 SCGN ANK3 INSYN2B IRAG1 SLC8A2 GAD1 GPR6 KCNIP1 RUNDC3B TMEM151B NMNAT2 SMIM18 DLL3 ADGRA1 CEND1 INA TRIM67 SH3GL2 EPAS1 NELL1 SNCB CYP4X1 GRAMD1B SYNPR SEZ6 SLC60A1 NPPA SEC14L5 SOX8 CAMSAP3 CARMIL2 MARCHF4 SELL CAMK1G HTR6 VSTM2L PHF24 TMEM169 ANKRD34A SLC30A3 SHANK2 ADAM22 WDR86 SRRM4 DNM1 PKIA OMG RUNDC3A KCNH7 MRO KCNV1 NRXN1 HRK RIMS2 SLC1A1 AMER3 NRXN2 C1QTNF4 CHGB GPR158 KIF21B LRP4 SPOCK3 NEFL ETV4 PAK3 NELL2 EYA1 KCNA4 LRFN5 MCHR1 CDHR1 MT-ND1 MAP2 TNK2 CA4 GRM3 CCK GPR83 ATRNL1 MADCAM1 CPLX1 ST6GAL2 ZDHHC11B LIMS2 ANGPTL2 PPFIA4 CA11 CAMK2B SEMA6B RAB33A NPM2 RAB3A C3orf80 PCDHGA3 NAPB NCR3LG1 CASKIN1 ATP6V1G2 FBXO41 DUSP9 ENHO GAREM2 L1CAM MAST1 ASPDH FAXC GLRA3 BICDL1 PTPRR TBR1 ATOH8 LRRC4C SLC25A18 CYRIA NBEA SYN2 ALDH5A1 RAP1GAP SHANK1 DNAJC12 GPR17 RTN1 MATK TUBA4A DOC2A CRY2 RIMS4 PTPRN ABCC8 DMTN SYT5 C1QL3 PHYHIP GPR27 TMEM271 TMEM63C SLC4A10 TTC9B ZDHHC22 CDH8 CPNE6 SYT7 FGFBP3 TEF SYNGR3 SLAIN1 SHANK3 ACSL6 RASGEF1C KCNT1 HMGCS1 FRMPD4 CSDC2 SCN2B GABBR1 TAFA2 SLC2A13 PABPC5 PRKAR1B LRTM2 PNMA8B NPTXR PPP4R4 XKR4 CDK5R2 SLC35F3 PRDM8 OTOG NGEF NDRG2 ABAT ETV5 CHD5 ANKRD24 UGT8 ATP9A GRIA4 LRRTM4 RIMBP2 PDZD4 TMEM151A THRB RCAN2 ZNF488 ANO4 CSPG5 FRMPD1 MYO5A NEXMIF RBFOX1 PSD3 SMIM10L2B NEUROD6 GDAP1L1 CPEB3 ACAT2 CSRNP3 ZC3H12B GRID1 SMIM45 PEX5L PRMT8 SHISA7 CCDC92B ARPP21 GNAL SLC7A14 SNX22 CACNA2D2 C11orf87 ENTPD3 FGF12 MN1 CUX2 RTN4RL1 TAC3 MYT1 SH3GL3 CDK5R1 SLC12A5 LRRN1 CHGA ASIC4 ABCG4 SYT13 OLFM4 LRRTM2 KCNJ4 CCKBR UNC13A KCNJ3 KCNK1 HHATL GNAI1 ACBD7 SPHKAP ZCCHC12 TAGLN3 PDZD2 BRINP1 CNTN6 DLGAP2 ACVR1C FAM163B RADX OLFM1 MYORG TMEM132B CDH13 BEX5 STARD4 MAP3K9 LONRF2 NECAB2 AGAP2 MSX2 CYGB RAPGEF5 MICAL2 ANKS1B HTR1A LMO3 PSD SSTR2 CHST1 MAP1A HPCAL4 DRG2 DLG3 NRG3 NECAB1 BTBD17 PRKCB ESRRG PPP1R14C ELAVL2 SLC6A7 STX1B SCG3 ATL1 CLVS2 PLCB1 ADAM11 TUBB4A NAT16 ANKRD33B ENC1 GPR26 HSD17B6 GRM2 TPPP FNDC9 GRIK2 LAMP5 CYP26B1 HIP1R PNOC NRXN3 TSPOAP1 GABRG1 HLF CACNA1G SHISAL2B CHRM1 FGF14 PLEKHA6 SLC17A6 CTNNA3 PTPRT MCF2 KCNJ16 GRIP1 MMP24 SCRT1 PAK5 GAL3ST1 NSG1 KSR2 BEX1 PCDH8 CRH RIT2 CACNA1I KCNJ9 DOCK3 CA7 GRM5 TCEAL5 TAC1 RIIAD1 STXBP6 IQSEC3 GPRIN1 VIP TSPYL2 OGDHL JPH3 SYT14 PRSS3 ANKRD55 SMIM43 INSIG1 KIT RGS7BP AKR1C3 PCDHA1 CELF3 SLC7A4 GUCY1A1 C1orf115 NPTX1 KCNQ2 TAFA1 IFITM10 CBLN2 SSTR1 SLC6A15 STMN2 SYT16 PLCH2 SEZ6L2 PPP2R2C GABRB2 HMGCR ACTL6B ZNF676 HCN2 MARCHF11 IL34 TMEM179 ABTB2 KCNQ5 SMAD9 SCN3B RGS20 PNMA6A PNCK SLITRK5 PHYHIPL RIPPLY2 BEX2 B3GALT2 FAM81A CRHR1 NTM RASL10A RASGRF1 LHX2 DDN SNTG1 ALOX12B NSF RYR2 GDA IQSEC1 MGAT5B NRSN1 FAM133A PCDHGB5 SDS ANO5 MYOD1 KCNK10 KCNH3 THSD7A ATP2B3 ATCAY SLC17A7 GABRA3 AMPH SHISA6 IDS DRD1 TENM2 RCOR2 SAMD12 CRTAC1 KLRC2 MTMR7 DCX FA2H HAPLN1 EPHB6 DLG2 RASSF2 HIVEP2 EMX1 ICAM5 EPHB1 CXCL14 MTUS2 ASIC2 GABRG2 KNDC1 ATP8A1 AMER2 SERPINI1 RAB6B PGBD5 TSPAN7 PPM1H VWA5B2 SLC24A2 SSTR3 SLC24A4 GNG4 COL26A1 SCG5 SV2B FAM13C CAMK2N2

Column: aging-15-204823-s003.docx-0-id
Caption: < 0.05 considered significant. In total, 1203 down-regulated (Supplementary Table 1) and 2360 up-regulated (**Supplementary Table 2**)
Genes (2022): NLRC4 TEKT1 ALDH16A1 SIGLEC9 CFAP107 ZNF644 RRAGC CIITA TLR6 PSMB2 PSMC3IP NCF2 CD274 SQOR ACADM CIMAP1B HSPA6 SCIN LRR1 OTX1 CASP6 POSTN EPB41 CHODL KIF23 FPR1 PKN2 NMNAT3 FPR3 FOXD1 TUBB6 SEC61G CASP4 SAMSN1 TP53I3 OSTC RAD54L SOCS3 TIMELESS NFKBID FN1 MOXD1 ADGRE1 SLC2A5 HMMR DDAH2 TNFRSF8 WARS2 TCEA3 HEBP2 SLC15A3 DEPDC1 TPST1 IFITM2 PRPF38B PRR15 C1orf53 NPNT GSTM4 FBLN5 COTL1 APOBEC3C NMI KLHDC8A HSD17B3 APOBEC3G ICAM1 OXTR ACSM5 BCL10 RNASE2 GRWD1 HLA-DQB1 HLA-DMA CLIC4 PLAAT4 LAMTOR2 PTTG1IP MKNK1 RPS6KA1 SELPLG MAP10 MED18 FAM229A MSX1 ERF H1-2 H3C6 BST1 AEBP1 COL11A1 BLNK MKI67 EHD2 SOCS2 C2 QNG1 DDX60L PFN1 ENPP1 CFAP73 KIF2C RABAC1 CCNB1 HILPDA HSPB1 HOXA2 CSF2RA VWA3A CYTH4 GBP3 VAMP5 GLI3 ZNF599 LENG8 ACTN1 PLA2G4A SYNGR2 RINL LRRC17 ASPM EXO1 PEPD MYBPH LPAR5 SLC17A9 DERL3 FCGR2A CLCF1 SULF1 TYMS DLGAP5 CD101 MOV10 MIB2 CCDC89 HAUS5 GADD45A HES4 MAOB TREM2 PRPF31 LMNB2 TGIF1 ZMYM1 RHBDF2 RCC2 SIMC1 TMEM147 FREM2 CDKN3 PRPF38A HJURP BATF CDCA4 GSAP PSRC1 CHEK2 SPATA17 CNN2 PRPS2 ERVK3-1 SDF4 PIK3R5 DENND1C CSTA DDIT4L ARID5A LAMB2 HECTD3 DMAP1 FBXO46 UBE2C IRF1 EFEMP1 SERPINA5 FOXJ1 ZNF234 GSX2 BGN HK3 TIMP1 PI4K2B FCER1G CFAP43 TBC1D1 CHST14 CD163 THBS3 SPN FAP BCAT1 SP100 HLA-DQA2 ALOX5 PIEZO1 DIRAS3 OSM GPR65 EFEMP2 SYCE1L SPATA6 BAX INPP5B RTP4 ACTN4 MCM2 CEBPD MMP2 LRRC42 RAB32 RAD51 LAIR1 TSTD1 CORO1A NMRAL1 PROSER3 CYTIP IFI44L OR4N2 RNASET2 ZNF436 IFITM3 UNC93B1 RUNX2 CCR5 SPP1 CSRP2 CD109 TMEM69 IL16 OIP5 PLVAP CXCL11 ARHGAP4 NFIA MTFR1L SERPINF2 PLEKHG2 PSMA5 KTI12 TREML1 FCGR3A IL18BP ANXA5 FES WDFY4 CYBB REEP4 CDK11B XRCC2 TSLIG1 SPATS2L LRGUK TNC DOCK2 ZNF217 HOXC10 CFI SNAPC2 CD69 MRPL37 RAD51AP1 ARHGDIB C1orf162 F2R MXD3 DRC9 UCP2 RAB13 LRAT RTCA C1orf159 CD2 CAPG EYA4 PIK3AP1 ZNF419 PTPN7 ORC1 FBXL7 TC2N TK1 ZWINT CD63 SH3BP2 PYCARD ALG6 PLP2 ZNF432 HGF CGAS TMT1B CFAP144 COL4A1 OSMR GAS2L3 NTN1 WDR3 GJA1 ZNF428 TRABD NEIL3 RBBP8 FSTL3 H2AC20 LGALS1 HEBP1 BTN3A2 SLC6A9 PLSCR1 KNTC1 CDCA3 CYP27B1 STK40 GNL2 C4A NASP SERINC2 CDC7 POPDC1 ECE1 NFKBIB LRRC41 CD74 G0S2 PIK3R6 COL8A2 FGF20 CD248 ZNF69 TCF7 FAAP20 MICALL2 ID3 PLEKHA4 CYB561D1 RHPN2 LGR6 DCLRE1B MAD2L1 SH3TC1 DPYD ITPRIPL1 NAGA PRKD2 DTL IFIH1 ITGA2 B2M GLIS3 CD14 DRC7 SZRD1 RASAL3 CCDC57 TMEM255A PBXIP1 PIERCE2 BIRC5 APOBR SELENON TOR4A NXT1 LIF WDR38 IFRD1 NDC1 PLOD2 FAM177B S100A3 PDLIM1 GAB3 IQGAP3 LY96 SPACA6 C1orf174 HAND2 PRR5L SPSB2 RHPN1 PRDM16 TOE1 HMGCL LSM10 TP53INP1 H2BC21 PPP4C CFAP276 MAPKAPK3 TOP2A ZNF580 GRN PSMB8 C1orf54 CSF3R FAM20A KCNK13 ARHGAP27 NDNF HERC5 ZNF875 CISH SHC1 HOXB4 NEDD1 TMEM51 INMT TNFRSF12A CCDC163 HLA-DRB5 HOXA11 BST2 ST8SIA4 TXNDC12 STMP1 VASP ZNF783 HLX IRF8 ZNF662 HLA-E PTPRC ESPL1 KCNE3 DNAJC22 PDLIM7 ZNRF2 CNPY1 GPN2 SOAT1 LILRB1 SKA3 LEFTY2 MRPL20 CENPA S100A8 ODAD4 NRROS NRAS SNRNP70 TMC8 IL2RG OAS2 LAP3 KNL1 FNDC3B WLS CD180 CD276 ECT2 LHFPL6 EFNB1 LOXL1 HOXA3 CARD19 PGAP6 PLAT NRDC CC2D1B CRYZ YAP1 MIER1 DOCK7 VEGFA H2BC12 SERBP1 FRMD3 CTTNBP2NL SMIM3 TMX1 DPH5 HOXA4 H2AC6 CA3 LAMC1 CEBPB PPP1R8 CCDC40 HLA-DQB2 CLEC17A IFI16 IL13RA2 FCGBP CD53 SRGN IL4R LYG1 PIM1 SLC16A3 SNRPD2 EN2 RUBCNL CCDC18 TRAF3IP3 KIF14 HAAO IFI6 NFATC1 PLBD1 CFAP91 CELSR1 IRF3 IL18 SLN LITAF GPR37 CA13 ZNF593 MATN2 FZD7 ISG15 SLC75A1 PALM3 IRF5 STAC3 ARHGAP11A NOSIP SPMIP4 MELK ARPC1B REST SLC47A2 CABP4 PTBP1 ANKRD10 TAGLN2 MOB3C ZNF787 NME2 CASP1 SF3A3 SRM CD4 GMPR LIG1 GATM TMEM106A EIF3I TENT5B B9D2 KIF4A UBE2J2 ARHGAP45 RPL11 SLC4A2 MRPS15 TAF12 COL27A1 SLC11A1 NPEPL1 FPGT SCPEP1 FAM81B COPZ2 GYPC HOXC9 POGLUT3 PHYH NECAP2 HAMP PRKCD NNMT TNFSF13B SAT1 LDHA CFD TUBA1C H2BC5 SASH3 PTGER4 ZNF547 MS4A6A LFNG CTSH SERPING1 HSD3B7 CAP1 SALL1 MORN5 LSM14A DOCK8 PARP9 BMF RNPEP POU4F1 CCR1 CCL8 MCM8 ST14 SEL1L3 IMPACT SLC35D2 FAM76A COQ8B LOXL3 MILR1 HOXD11 IL1B SLC37A2 SEM1 SPINT1 FKBP9 CLEC18B ESM1 SKP2 ID4 TNFSF8 EMILIN3 EVA1C SBSPON ZNF581 TMEM107 ELOA PDGFD EVA1B DNAJC8 ARHGEF10L POLD1 CXCR4 PTPRF CMTM6 ZNF367 SCX HTRA3 FCGR2C IL12RB1 CENPK STXBP3 CAPN5 ZNF260 OLFML3 PPP1R14B TGIF2 SKA1 TGFBI LAMTOR5 TEX26 BCL2L12 FOXM1 LMNB1 HOXB3 SYK MAP3K6 LRRC25 CDKN2C PTP4A2 PABPC4 SHCBP1 FMOD SERPINB1 F2RL1 IL10RA CLEC7A HAVCR2 OXER1 TMIGD3 CH25H ZNF816 CENPH ARHGEF1 HOXA13 DYNC2I2 CDT1 LILRB2 FOSL1 RHOC CNOT3 RARRES2 GPX1 ANTXR2 DPH2 CEP55 HFE JPT2 SYTL3 HSPA1A TMUB1 COL8A1 TMEM109 LCP1 GPX8 ADAMTS7 SUSD3 C3 DTX3L TGFB1 TIPE2 CRYBB1 GIMAP2 TMEM165 RIT1 NCAPG RDH10 ACCS ADPRH PARS2 ACAA2 TICRR PIWIL4 PPCS CCL2 NSUN7 THEMIS2 PLCG2 TRAPPC3 CENPE SEC22B PIMREG CEP89 SLC35D1 BTK LGALS3BP COL4A6 USF2 DTYMK WEE1 SERPINH1 NEK11 H2AC8 STIL CDC42 EPHB4 KLHL4 PIK3CG S100A10 PLK3 CD84 SIGLEC10 SPOCD1 NUDT19 SELENOF CKAP2L F3 DISP1 IL4I1 SAMD9 MORN2 SNRPA FZD1 DRAM2 PDE8A AIRIM HLA-DOA LY86 PDGFA JOSD2 CDC20 ZFAND6 SLC39A1 PIRT BMP8B CMTM7 ABI3 SCP2 GBGT1 TEKT2 CRYBG1 PHC2 HOXA7 SCGB1D2 TYMP NOD1 SCMH1 SLC34A2 FLT3LG BLVRB NCKAP1L UNC45A MAGOH HMGB2 CSF1 TLE1 HMOX1 MYO1F NEXN MYCBP SACK1D TRNAU1AP PILRA CP MNS1 GAS1 CLIC1 OVGP1 LYZ ATL3 MSTN MCUB TFPI TUSC1 PEF1 CROT CX3CR1 IER5L ZFP36L1 KDELR1 SLC2A10 RPE65 TTK CACHD1 DEPDC1B KANSL1L PRC1 NOL9 COL1A1 TMCO4 CENPW EMP1 P2RX4 IFNLR1 NOTCH2 VCL AGRN CIMAP3 LTBP4 ARHGAP6 E2F7 C1QB LOXL4 TNFRSF1B GALM PTGFRN ARC MEX3D DNAAF3 CKS2 OSR2 ELF4 TMSB10 HMGN2 EGR2 GFPT2 TCIM ZMYND10 IGFLR1 DDOST RASGRP4 GLB1L ERCC1 TNFRSF14 TMEM35B ZNF45 TLR7 KCNQ1 CFAP45 CCDC102A YBX1 REXO2 CCN1 FAM181A EPSTI1 ATAD3A EYA2 JAK3 PLAC8 AJUBA FBXO17 CCDC77 DUSP23 CARD9 H2AC11 RRAS C19orf44 SLA CDCP1 ZBTB48 CHI3L1 SALL3 TRIT1 LPXN CEBPA CD99 PDCD5 MS4A4A H6PD PSMC4 ADPGK CPTP LRMDA ZNF211 LRRC46 TGFBR1 DYNLT5 TCTN2 CENPS ACY3 HGFAC SMC5 GNA15 S1PR3 LYN GDPD2 IKZF1 MAP3K1 BCL2A1 CASP8 TMBIM1 SIGLEC8 NFAM1 GBE1 NMNAT1 CENPM GPSM3 CHST9 CD58 CDC6 CD33 PBK HOXB7 DRAXIN LTBR ARL11 OSBPL9 RASSF10 CD300LF ITGAL CYP21A2 PCLAF C12orf75 HPGDS COL5A2 RFTN1 PTGS1 NAT14 C10orf105 ANG ZNF473 GNB2 SDC1 MED8 CD93 HES1 FCGRT MSN RCN3 HK2 FUT4 MMP19 GPX7 DTX2 CHIC2 MOB1A DEFB124 C7orf57 VENTX SRRM1 CHST2 P3H2 LILRA2 GIMAP4 ECM2 TMSB4X GSTM2 WAS RWDD3 MUTYH H3C10 HLA-DRB1 TNFRSF1A PAF1 OSCAR PTPN6 DAPP1 SOWAHD KANK2 BIN2 RPS11 VCAM1 FAAP24 PDLIM4 CRISPLD1 ZNF613 EVI5 PTTG1 CEBPG FLNC COL22A1 PTX3 ISYNA1 TCTN1 GTSE1 UBALD2 MRTO4 TUBB4B TENT5A HOXD9 KIF18A CARD16 CDK2 LENG9 IGFBP7 C1RL ZNF226 CARD11 PHETA2 AMIGO2 TNFRSF25 KDELR2 BUB1B LAMB1 MMRN1 TGFB1I1 SLC16A1 NPHP1 TMEM106C SYDE1 CARD8 SCN7A LOX CD40 PRMT1 DDIAS PLD4 TRIP6 ANKRD35 MS4A14 FAM20C RCC1 CTBS PDIA5 TGFB2 GJC1 NCF1 CTHRC1 PRDX1 PLA2G5 CKLF TUBB HHEX EME1 IGFBP3 CALU AIF1 HSPG2 SLC44A5 SOX9 CTSZ RFX2 PLXDC2 MFAP4 CMTM3 PAQR7 HLA-DRA TMEM91 PSMB9 LTF TMEM39B LAPTM5 P3H1 TCIRG1 IGFBP5 FZD2 C19orf18 PPIC TRIM22 NCAPH SMO UQCC5 PLAU LOXL2 GMFG CD3E TMED5 CCDC106 ETHE1 RAB34 VANGL1 CEACAM21 EMILIN1 SH3BGRL3 PLCE1 LATS2 FKBP5 COLGALT1 IL13RA1 NKG7 DDX20 PARP14 COL5A1 FTL HM13 FANCD2 GZMA PLAAT1 ZNF296 FGL2 MTMR11 HCLS1 CDKN2A PCED1B LHFPL2 RASSF9 FIRRM SIGLEC11 FIBIN STEAP3 MRPS12 SNRPC PHEX CAPS B3GLCT IRX1 TGFBR2 BRICD5 ASAP3 PRR11 LCP2 CENPF TRMT13 SIGLEC1 AKR1A1 GEM CCDC24 FCHSD1 FXYD5 CCNL2 SLAMF8 DSN1 TYROBP TNFRSF19 JUNB AQP1 OAS1 FSCN1 RPS16 EXTL2 GFAP CXCL10 OSR1 PDPN PLTP IQCC PIPOX GSN IQGAP1 CCNA2 DENND2D NDE1 MYO7A TBXAS1 ITGB5 GNAI3 CXCL9 MYL6 PCNA OSCP1 OMA1 SGO2 ZDHHC12 SOCS1 NKX2-5 SVBP GARRE1 MMP7 OASL PPM1M ATP23 SRSF4 DUSP10 CBX2 IQGAP2 KIAA2013 NES CNN3 SLFN12 TKTL1 CALHM6 KIF15 FAM111A TSPO GDF15 CHST6 RBMS1 ZNF362 IBSP GPNMB MAP4K1 ZNF345 C4B HOXD10 MAP7D3 FAM111B STAC MAP3K14 GCK CD37 UBA7 EHBP1L1 KDM1A CDCA8 SRSF11 CSF2RB STAT5A CITED1 FOXD3 CDCA2 FUCA1 ARSA NUP85 SPINK8 PPIE IGSF6 TNFAIP6 STK38L C3AR1 NBPF8 CPED1 C8orf88 IGFBP2 PRSS23 ZNF530 CD300A DEF6 EGR1 TMEM222 RPN2 ITGB8 GINS2 LYL1 RAD54B MEOX2 ISL2 ODF2 RIBC1 CDC25C NCAPD2 SDC4 S100A4 HOXD13 LPIN3 CDCA7L SNX20 CDCA7 SECTM1 MYZAP CD300C COL14A1 CYP2S1 TWIST1 IFT56 NFKB2 NUAK2 RAC2 PAFAH2 ALDH3B1 CDCA5 MCM5 SHMT1 RUNX3 MGST2 NUF2 BTBD19 PPP1R3B TWF2 ZFP36L2 CYBRD1 PLOD3 ZNF560 KLHL6 TRIM28 LIPG MXRA5 IFNGR2 RPS2 ZNF518B ADAP2 WRAP73 SERTAD1 SPI1 H2BC11 MS4A7 IL6 UBE2S FANCI FYB1 ETV6 HS3ST3B1 ZIK1 FGD2 IL1A DMPK NRM GPR84 CLEC5A FAIM MFAP2 THRAP3 ALOX5AP MAF TEAD4 CRABP2 VAV1 FOLR2 IL10RB SPRY1 PLIN3 MMEL1 OTP HLA-DPB1 LILRB4 SNIP1 STK38 RSPH4A B3GNT7 INTS11 ZMPSTE24 BICRA MFNG TREM1 HCK MAP3K19 FHL3 TXLNA NFIL3 CD3D RSRP1 PIK3CD HLA-F TSEN34 CPQ STK32B IRAK1 PPP1R35 GPR82 MX2 MX1 RNF122 TMTC2 SIPA1L3 KIF18B SIX5 GALE MT2A MREG COL4A2 CCDC9 CSDE1 KLK14 JAG1 COL9A2 MARVELD1 SOD3 CAPNS1 UTP11 KMT2B SPC24 BATF3 EBI3 VIM TAS1R1 ITPRIP FNBP1L THAP3 NFE2L3 TM4SF1 MAN2B1 CPVL DRC1 WDR76 SLC25A19 GRB14 RDH5 PDGFB TMEM67 ZNF865 KCTD12 FAH CFAP96 SIRPB2 TSPAN12 FABP5 MAP3K7CL FRMD8 DMRTA2 PLPP3 TNF ZBTB17 PPP1R13L VKORC1 HAUS8 ELK3 TWSG1 TRIP13 TLR5 TRIM5 CD7 LRRC66 C1orf226 SOD2 GAPT TRIP10 EXOSC10 MBNL3 RNF135 HOXD8 EMB RGS18 EPHB2 PLK1 INPP5D CTSC HMG20B ROMO1 MYL12A CITED4 HSPA1B PARVG CFAP52 EVC2 UPP1 AR STING1 PGD MSR1 CHRNA9 SLC8B1 GNLY ADA2 ITPKC AKT2 GGH H4C9 RNFT1 APOL2 CD151 ECHDC2 CLSPN MOK CDK4 POC1A AGO3 GNG12 ZNF28 COL3A1 AKIRIN1 ZNF684 MNDA ATG4C DR1 GBP2 MAD2L2 MAP2K3 SIX6 CNPY4 E2F2 WDR62 LPAR1 VSIG4 FGFRL1 FBN2 SMG9 ADAMTS15 TM2D1 P2RY13 ARMH1 ANGPT2 DLEC1 BRIP1 HLA-C HOXA1 ITGB2 SIGLEC7 HLA-DPA1 RER1 FCGR1A SLC30A7 PTCRA FAM114A1 GTF2B ZNF577 TRIM38 CD302 HPSE BTN2A2 ZFP36 CD86 FOS AQP5 NEK6 NINJ1 SHOX2 DNAI4 CZIB CDK6 FBLIM1 PPP1R15A PINLYP LTBP1 STAT1 CNTRL TCF19 ATAD3B NICOL1 FOLR1 DENND3 IFT25 LRRN4CL TTC7A TACC3 HDAC1 ARHGAP30 BRCA1 ZNF776 IER3 SIPA1 HCST PABPC1L NFATC2 ITPRIPL2 ZDHHC18 IRX5 HLA-DMB ALDH4A1 PLAUR STXBP2 PLEK SNX7 RPS8 MAN1C1 ASIP FUCA2 HAUS1 SBNO2 TENT5C SH3GLB1 NMB GPR34 ZFTRAF1 TLR10 MND1 SPA17 DCTD POP4 EZH2 NCF4 OCIAD2 ITGA5 PAK4 NETO2 CFAP100 S100A9 ASF1B LPAR6 EGLN2 UBA2 MCM10 MIIP PNRC2 CSF1R MYBL2 APOL1 SERPINA3 RIOX2 ZNF181 RPL28 ANXA2 TEAD2 DAB2 BCL3 IGF2BP2 AMY2B PUSL1 HOXA6 ABCD1 JUN CREB5 SMIM5 KDM4A MUC1 INPPL1 DHRSX ADPRS STAB1 B3GNT5 ARHGAP15 TMEM176A H2AX PCDH18 RPA2 NIBAN1 DDR2 SERPINF1 RRM2 KCNJ5 NLRC5 TASL MGP HLA-B SGO1 RUVBL2 CCNB2 SSU72 S100PBP SRSF10 TUT4 EPCIP CENPU AURKAIP1 CCDC28B EMP3 AOAH SH2D4A SP140L KPNA2 SLC2A4RG PLEKHO1 FLNA AGTRAP MRC2 PI16 SFT2D2 HSPBAP1 LGALS9 TNNI2 CYTL1 RAB20 RPF1 TMEM52B PDIA4 EMILIN2 HOXB2 ATP6V0B RPL18 CYP4F12 KMT5C HS2ST1 TAF13 ATF3 KIAA0040 RGS10 COL6A2 WWTR1 PRICKLE3 NOP10 CD44 SLC66A1 MMP14 PCOLCE RPS19 CAPZA1 CDK1 REM1 GLI2 C1QL4 HAS2 CHI3L2 SYF2 LILRA1 IMPA2 ARHGAP25 MED25 SKAP2 POMGNT1 SMCO4 GAL3ST4 FSTL1 RIBC2 SERTAD3 B4GALT1 CYP27A1 TLR3 RFC2 GINS4 RBBP4 PNKP PALLD CCER2 ZYX APBB1IP CRB2 NDC80 BHLHE41 GPBP1L1 NUCB1 RBM42 IER2 RNF149 SERPINA1 CDK11A TMEM156 MXRA8 NPC2 AK2 PARP10 MRGPRF FBXO32 SLC1A5 TMEM234 CPT2 UROD YTHDF2 P2RY12 RGS16 RSPH1 LMCD1 POLR2J PRAM1 CDKN2B GLIPR1 LST1 PHF11 GINS1 SLC16A4 ADGRE2 SAMD9L LRRC23 PKIB AGPAT2 CAVIN1 WDR77 TRAM2 MYO9B DHX34 LAT2 NUMBL FBP1 IRF7 SLC43A3 ITGAX ITGB4 C16orf54 ARAP3 DPEP1 HS3ST1 COLEC12 HOXA5 WDR90 GPR183 ELN HP1BP3 SIX1 GLRX HOXA10 DOK3 AURKA ZNF146 GALK1 PHACTR4 CLEC11A CTF1 PAM APOC2 OLFML2B PGM5 SHKBP1 RAD9A TMEM119 LINC02798 P2RY6 SASS6 DHRS3 DPY19L1 MUL1 UBXN11 PLCB2 PALD1 POLR2I ITGAM TROAP SPAG1 PHLDB3 WNT5A CCDC81 MTF2 LRIG3 ABCC3 CFAP53 CXCL16 SPEF1 SPNS3 MCM3 PDCD1LG2 AHR GALNT3 ARHGAP9 GALNT2 CROCC FLII FKBP10 MGME1 CCDC8 SLC7A7 RILPL2 GUSB GBX2 LIMD2 RELB SERPINB6 STK33 APOBEC3F ERMAP ITGB3BP RNASE6 DEPP1 C5AR1 CLEC2B ZNF761 FANCC BARD1 VRK3 STX11 ADAM28 PTAFR ARSI VAMP8 GPR132 ANXA1 NUSAP1 SLC66A3 PHKG1 RUNX1 SFRP4 BCAT2 ANGPT1 RGS1 HLA-DQA1 GBP5 CTPS1 PDIK1L VWA1 OLR1 TMEM176B ATF5 PPP1R42 VAMP3 SWAP70 EYA3 CEP112 AKR7A2 ANXA2R GNG5 U2AF2 S100A11 SCIMP INKA1 TLR2 VAV3 FUOM PPIH SLC25A10 SLC44A3 CCL5 H2BC9 MYOF HLA-A APOL4 HPD TMEM71 YIF1B TMEM220 HOMER3 VASN RNF19B KIFC1 GSDMD F11R NAMPT WASF2 CDC45 MYD88 ERI1 COL9A3 SAA1 FERMT3 TNFRSF11B CHAF1B LUM TLR1 ACTMAP SMC4 TMEM167B F13A1 FAM78A ABCD3 S100A2 DENND2A CYFIP1 A2M CAV1 TLR8 PLB1 C1S LMO1 ABHD15 TTF2 CHEK1 SERPINE1 MYO15B AURKB NEK2 PLA2G2A MLXIPL MGST1 RIPK3 IGSF3 CEP135 ANKRD22 GEMIN7 LAMA4 FBXO42 COL28A1 CCN4 CCDC88B TFEC ZNF691 USP1 SDHAF1 OSBPL3 HACD4 NUP62 NADK PLOD1 EFNA4 TP53I13 RCSD1 C1QA EN1 VMO1 FBXW9 RNASEH2A BMP1 IKBIP SNAI1 CTSW PHYKPL MIS18BP1 HYI KLHL17 ICMT SRPX2 BCAS2 C1orf122 PHF13 RBM47 INAFM1 SIGLEC14 XKR8 KIF20A GLMP SMS ZBTB42 RBM38 SH3PXD2B PTCH2 RNASE3 COL6A1 PRMT6 TRIM45 HSPB6 LYPLA2 GLA PROB1 MAP1LC3C EEF1AKMT3 LPCAT2 SOCS6 SYNM BTG3 C1QC ADM NLRP3 OTOS COL1A2 TMOD3 ATP8B4 SLC25A43 GPC4 BUB1 RBP1 ENG C1R PARP12 U2AF1L4 FAM234A IGF2BP3 PYGL DNALI1 NOC2L TPX2 ZNF837 ZNF474 RGS19 CYBA ANO6 SERPINB8 MSLN SNRNP40 PSENEN GBP1 ADAM12 CAPZB S100A6 FGFBP2 ADAMTSL4 LSP1 B3GALT6 DAP MICB EVI2B TMEM54 MMP9 RAP1A PRDX6 PHTF1 HOXC4 C19orf38 RAB42 ZNF790 LMNA FHOD1 FBL CTSS ANKRD53 ZIC5 CCDC146 GNGT2 YBX3 IFI44 DONSON TNFAIP2 SLCO2B1
